Paper: PMC9203933 (part 2 of 5)
Source: Rummagene, which extracts columns of genes from supplementary tables. Genes are given as human symbols even where the study used another organism, and not in the table's order.

Column: NIHMS1794783-supplement-Supplementary_Data_1.xlsx-Plasma-Unnamed_4
Genes (810): ABCA7, ABCD2, ABI3, ACP5, ACR, ACSF3, ACVR1C, ACY3, ADAM28, ADAMDEC1, ADGRG5, ADORA2A, AGMAT, AGRP, AIM2, ALDH3B2, ALDOB, ALOX5, ALPK2, AMN, AMPD1, ANKLE1, AP1S3, APBB1IP, APEH, APOBEC3A_B, APOBEC3B, APOBEC3C, APOBEC3F, APOBEC3G, APOBEC3H, AREG, ARHGAP25, ARHGAP30, ARHGAP45, ARHGEF1, ARHGEF38, ARK2N, ARL14EPL, ASB2, ASPHD2, ASTL, ATAD3C, ATP2A3, ATP6V1G3, BAIAP3, BANK1, BATF, BCL11A, BCL2A1, BEX2, BFSP2, BHLHA15, BHLHE23, BHLHE41, BICD1, BID, BIK, BIRC3, BLK, BLNK, BMP6, BMP8B, BORCS8-MEF2B, BST2, BTLA, BTNL2, BUB1B, C11orf24, C12orf42, C16orf54, C16orf78, C1orf162, C20orf173, C20orf203, CABP4, CADM1, CALHM1, CALHM3, CAPN14, CARNS1, CASP10, CASP8, CBFA2T3, CBY2, CCDC117, CCDC134, CCDC154, CCDC62, CCDC69, CCDC78, CCDC88C, CCR2, CCR6, CD19, CD1B, CD1C, CD1D, CD200R1, CD22, CD24, CD247, CD27, CD274, CD300LF, CD37, CD38, CD40, CD48, CD5, CD52, CD53, CD5L, CD69, CD70, CD74, CD79A, CD79B, CD83, CD96, CDC42BPG, CDC42SE2, CDCA7L, CDH1, CDH15, CDRT15L2, CEACAM21, CELSR1, CENPM, CERS4, CETP, CFAP263, CFLAR, CHADL, CHD7, CHI3L2, CHPT1, CHST15, CHST2, CIB3, CIMAP1B, CIMAP3, CLDN14, CLEC17A, CLEC2D, CLMB, CLMN, CLPTM1L, CLVS1, CNDP1, CNKSR1, CNR1, CORO1A, CORO1B, COXFA4L2, CPLX3, CR2, CRB2, CRELD2, CRIP3, CRYBB1, CRYBG2, CSF2RB, CSGALNACT1, CSHL1, CSK, CTSE, CTSS, CTSZ, CTU2, CXCR3, CXCR4, CXorf65, CYBA, CYBB, CYBC1, CYP11A1, CYP1A2, CYRIA, CYSLTR1, CYTH1, CYTH4, CYTIP, DAD1, DAPP1, DDIAS, DEF8, DEFA6, DEGS2, DENND1C, DENND2D, DENND5B, DERL1, DERL3, DIRAS1, DISP3, DLL3, DNAI7, DNASE1L3, DNMT3L, DPP7, DRAM1, DRICH1, DTNB, DTX1, DUSP2, DUSP22, E2F2, E2F5, EHMT1, ELFN2, EMB, ENAM, ENTHD1, ENTPD1, ERAP2, ERLN, ESPNL, ETDB, ETFBKMT, EVI2A, EVI2B, EXOC3L4, EZR, F12, FAABTP, FAM111B, FAM167A, FAM177B, FAM187B, FAM209B, FAM3C, FAM78A, FAM90A1, FBXO10, FBXO41, FBXO44, FBXW7, FCER2, FCHO1, FCMR, FCRL1, FCRL2, FCRL3, FCRL4, FCRL5, FCRLA, FCRLB, FETUB, FFAR1, FLI1, FLOT2, FLT3, FMNL1, FNDC11, FOXR2, FUT8, FXYD5, GALNT6, GAPT, GARIN2, GCSAM, GEMIN7, GFI1, GGTLC2, GH1, GIPR, GLCCI1, GLDC, GM2A, GNB3, GOLGA3, GPR15, GPR152, GPR15LG, GPR160, GPR174, GPR25, GPR55, GRAP, GRB7, GRHL3, GRIN1, GRK6, GSDMB, GTSF1L, GUCY2C, GZMH, H3-5, HAGHL, HBB, HBZ, HDAC1, HEMGN, HERPUD1, HHEX, HLA-B, HLA-DOB, HLA-DQA1, HLA-DQA2, HLA-DQB1, HLA-DQB2, HLA-DRA, HLA-DRB1, HMGB3, HOOK1, HRAS, HRG, HSH2D, HVCN1, ICAM2, IFI30, IFNA13, IFNA2, IFNLR1, IGLL5, IKZF1, IKZF3, IL12A, IL17C, IL17REL, IL22, IL24, IL27RA, IL2RG, IL40, IL5RA, ILDR1, INPP5D, IQCB1, IRAG2, IRF4, IRF5, IRF8, ISG20, ITGA4, ITGA6, ITGAL, ITM2A, ITM2C, ITPRIPL1, JADE3, JCHAIN, KASH5, KCNA2, KCNA3, KCNH2, KCNK12, KCNN4, KCNS1, KIAA0040, KIF19, KISS1R, KLF14, KLHDC4, KLHDC7B, KLHL14, KLHL5, KLHL6, KMO, KRTAP16-1, KRTAP29-1, KRTAP4-11, KRTAP4-2, KRTAP4-3, KRTAP5-2, KRTAP5-3, LAPTM5, LAT2, LAX1, LCK, LCN1, LCN10, LCN15, LCN6, LCN8, LILRB1, LIMD2, LKAAEAR1, LLGL2, LMAN1L, LMNTD2, LPAR2, LPAR4, LRRC2, LRRC31, LRRC34, LRRC56, LRRN1, LRRN2, LTA, LTK, LY9, LYL1, LYN, LYPLA1, MACC1, MAP3K1, MAP3K19, MAP3K21, MAP3K9, MAPK13, MARCKS, MARCKSL1, MBNL3, MC4R, MCTP2, MDM4, MED6, MEF2B, MEI1, METTL8, MFNG, MGAT3, MIXL1, MLC1, MORN3, MOXD1, MPEG1, MRGPRX4, MRPS31, MS4A1, MS4A12, MS4A5, MSI2, MTF2, MTG1, MTIF3, MTMR1, MTX3, MVD, MYB, MYBL2, MYBPC2, MYF6, MYL2, MYO5C, MZB1, N4BP3, NCF4, NCMAP, NCR3, NDC80, NDUFAF6, NFE2L3, NGLY1, NIBAN3, NKPD1, NLRP11, NLRP6, NLRP7, NOPCHAP1, NPIPB3, NPIPB8, NPIPB9, NR5A2, NSF, NTNG1, NUAK2, NUP210, OAS1, OAS2, OBP2A, ODAPH, OPRL1, OR2T2, OR4S2, OR7A17, ORAI2, OSBPL10, OSBPL3, OTUD5, OVGP1, OVOL1, OXCT2, OXSM, OXT, P2RX1, P2RX5, P2RY10, PABPN1L, PAEP, PAFAH1B3, PANX2, PARP15, PARVB, PARVG, PATL2, PAX5, PBX4, PCP2, PDK1, PECR, PELI1, PHOSPHO1, PIK3AP1, PIK3CG, PILRA, PILRB, PLAC8, PLCG2, PLEK, PLEKHF2, PLK4, PLXNC1, PNOC, PNPLA4, POMC, POU2AF1, POU2F2, POU5F1, PPP1CA, PPP1R16B, PPP1R37, PRCP, PRDM1, PRDM2, PRIM1, PRKCB, PRKRIP1, PRND, PROB1, PRPSAP2, PRR19, PRR5-ARHGAP8, PRSS1, PRSS16, PSD4, PSMA8, PSMB8, PTAFR, PTGDR, PTK2B, PTPN22, PTPN6, PTPN7, PTPRC, PTPRCAP, PUS1, PUS10, PVRIG, PYHIN1, QRSL1, QSOX2, R3HDM4, RAB11FIP4, RAB30, RAB36, RAB39B, RAB3B, RABAC1, RABEP2, RABGGTA, RAC2, RALGPS2, RAP1GAP2, RASSF6, RASSF7, RBM33, RCAN3, RDX, REM2, RESF1, RGCC, RGS19, RHBDD1, RHBDF2, RHEX, RHOH, RINL, RIPOR2, RLN3, RNASE10, RNASE6, RNASE9, RNF166, RNF223, RNF32, RPGRIP1, RPL24, RPS6KA1, RPS6KB2, RRP7A, RSPH3, RTP3, RUBCNL, RUNX3, S1PR4, SAA2, SAA2-SAA4, SAA4, SACK1G, SAG, SAMD7, SAMSN1, SASH3, SCIMP, SCN4A, SCNN1B, SCO2, SCP2D1, SCT, SCUBE1, SDC1, SEL1L3, SELL, SELPLG, SEMA4D, SEMA7A, SERHL2, SERPINB9, SFTPA1, SFTPA2, SH2B2, SH2D3A, SHISA8, SHISAL2A, SIDT1, SIGLEC5, SIPA1L3, SIT1, SLAMF1, SLAMF6, SLAMF7, SLC12A3, SLC15A4, SLC16A11, SLC16A13, SLC16A4, SLC17A9, SLC18B1, SLC22A7, SLC23A1, SLC2A5, SLC2A7, SLC34A3, SLC35A2, SLC5A10, SLC5A5, SLC6A16, SLC7A5, SLC7A7, SLFN13, SMAGP, SMAP2, SMARCB1, SMCO1, SMIM20, SMIM9, SMKR1, SMPD3, SMTNL1, SNAI3, SNX10, SNX20, SNX22, SOWAHD, SOX30, SP110, SP140, SP140L, SPACA4, SPAG4, SPATA2L, SPCS2, SPDYC, SPDYE6, SPIB, SPRN, SREBF2, SRMS, SSTR3, ST14, ST8SIA4, STAC3, STAG3, STAP1, STK17B, STK26, STK4, STPG1, STRBP, STX1B, SUPT4H1, SYCP3, SYK, SYNDIG1L, SYNGR1, SYNGR3, SYT16, SYTL1, TAAR2, TAGAP, TAL2, TAPBPL, TAS1R3, TASL, TAT, TBC1D10C, TBC1D7-LOC100130357, TBC1D9, TBCEL, TBX21, TCF3, TCL1B, TCTN1, TEC, TECPR1, TENT5C, TESMIN, TEX19, TEX28, TEX35, TFAP2E, TFEB, THEMIS2, TIFA, TIGIT, TIMD4, TKTL1, TLE3, TLR1, TLR10, TLR6, TMC6, TMC8, TMEM107, TMEM121, TMEM132A, TMEM154, TMEM156, TMEM229B, TMEM235, TMEM52, TNF, TNFRSF10A, TNFRSF13B, TNFRSF13C, TNFRSF17, TNFRSF18, TNFRSF4, TNFSF9, TNK1, TNNI2, TNP2, TOR4A, TP53INP1, TP73, TPD52, TPTE2, TRABD, TRAF3, TRAF3IP3, TRHR, TRIB3, TRIM14, TRPM1, TRPV3, TSHR, TSPAN13, TSPOAP1, TSTD1, TTC9, TTF1, TTLL10, TUBA4B, TUBB4A, TXLNB, TXNDC11, TXNDC5, TYMP, UBALD2, UBE2G1, UBE2QL1, UBXN11, UCP2, UCP3, UMAD1, URAD, USP48, USP6NL, UTS2B, VANGL2, VAV1, VAV3, VOPP1, VPREB1, VPREB3, VPS37B, VRK1, VWA7, WBP2NL, WNT10A, WNT16, WRAP73, XKRX, ZBP1, ZC3H12D, ZCCHC7, ZDHHC18, ZDHHC19, ZNF154, ZNF215, ZNF280B, ZNF296, ZNF341, ZNF80, ZNF860, ZNG1A, ZPBP2

Column: NIHMS1794783-supplement-Supplementary_Data_1.xlsx-SMC-Unnamed_4
Genes (540): A1CF, ABRA, ACCSL, ACTA2, ACTBL2, ACTC1, ACTG2, ACTN1, ACTN2, ACTN4, ACTRT2, ADAMTS7, ADAMTS8, ADAMTS9, ADARB1, ADCY5, ADCY6, ADIRF, ADRA2C, ADSS1, AEBP1, AGT, AKAP1, AKAP6, ALDH1B1, AMBP, AMOTL2, ANKRD1, ANKRD2, ANO1, ANXA13, AOC3, AOPEP, APOB, AQP1, ARHGAP23, ARHGEF10L, ARHGEF17, ARHGEF25, ARHGEF28, ARHGEF7, ASIC4, ASPN, ATP10A, ATP1A2, BCAM, BCAP29, BCAR1, BCAS3, BFSP1, BGN, BMPR1A, C10orf62, C11orf96, C12orf71, C14orf180, C1QTNF2, C1QTNF8, C1orf198, C5orf46, CA9, CACNA1C, CACNA1H, CACNB2, CALD1, CALHM5, CALML3, CAP2, CAPN9, CASQ2, CAV1, CAV2, CAVIN3, CCDC14, CCDC190, CCDC3, CCDC42, CCDC8, CCN1, CCN2, CCN5, CD160, CDH13, CDH16, CDH17, CDH2, CDH6, CDK18, CHSY3, CHURC1, CIMIP2B, CKMT2, CLCNKA, CLEC18A, CLEC3A, CNN1, CNN3, CNNM1, CNNM2, COBLL1, COL12A1, COL16A1, COL18A1, COL1A1, COL1A2, COL27A1, COL4A1, COL4A2, COL6A2, COL8A1, CPXM2, CRIM1, CRISPLD1, CRYBB3, CSDC2, CSPG4, CSRP2, CST6, CTAGE9, CTBP2, CTXN1, CX3CL1, CYP26B1, CYP39A1, CYP4F11, DAAM2, DBNDD2, DDAH1, DEFB119, DEFB123, DEFB124, DES, DKK3, DLX3, DOK7, DPY19L2, DSTN, DTX3, DUSP19, DUSP26, EBF1, ECM2, ECRG4, EDIL3, EDN2, EDNRA, EFHD1, EFS, EGFR, ELN, ENAH, ESAM, ESD, F2, FABP3, FAM180A, FAM241B, FBLIM1, FBXL13, FBXO32, FGF1, FGG, FHL5, FHOD3, FILIP1, FMO3, FN1, FNDC5, FNDC9, FOXC1, FOXC2, FOXL1, FOXS1, FRK, FRMD1, FRY, FRZB, FZD6, GABRA4, GAL3ST1, GALNT17, GALNT18, GARIN2, GCNT4, GEM, GJA1, GJA4, GJA5, GJC1, GMDS, GMPR, GNG12, GOLGA6L2, GOLGA8S, GP9, GPR17, GPR20, GPR21, GPR26, GPR63, GPX8, GRIP2, GTF2E2, HACD1, HAND2, HAPLN3, HCRTR1, HDDC2, HEY2, HEYL, HIGD1B, HLF, HOGA1, HOXB2, HOXC13, HSD3B2, HSPB2, HSPB3, HSPB7, HSPB8, HTR1B, ICOS, ID4, IGF1R, IGFBP2, IGFBP3, IGFBP5, IGFBP7, IGSF9B, IL17B, IL4, INHA, INHBA, INPP5A, INPP5J, IP6K3, ITGA1, ITGA10, ITGA3, ITGA7, ITGA8, ITIH2, ITIH3, ITIH4, JAG1, JAM3, JPH1, JPH2, KALRN, KANK1, KANK2, KBTBD13, KCNA5, KCNAB1, KCNJ8, KCNJ9, KCNK15, KCNK16, KCNK3, KCNMA1, KCNMB1, KCNQ4, KIF13A, KIF4B, KLHL3, KLHL30, KLHL38, KLHL40, KRT7, KRT81, KRT86, KRTAP9-9, LAMA5, LASP1NB, LBX1, LCLAT1, LDB3, LDOC1, LGR6, LIMCH1, LIMS2, LMOD1, LRIG1, LRP5, LRRC10B, LRRC17, LRRN1, LTBP1, MAP1B, MAPK4, MARK1, MARVELD1, MCAM, MEIS1, METTL24, MFAP4, MFGE8, MICAL2, MINAR1, MINDY3, MINDY4, MKX, MMRN2, MN1, MOB2, MOCS1, MPP7, MRAP2, MRGPRD, MRGPRF, MSC, MSRB3, MT1HL1, MT1M, MTHFD1L, MTMR7, MTSS2, MTUS2, MUSTN1, MYEF2, MYH10, MYH11, MYL10, MYL9, MYLK, MYLK2, MYO18B, MYOCD, MYOM3, MYOT, MYOZ1, MYT1L, NCS1, NDST1, NEO1, NET1, NEURL1B, NEXN, NKX6-2, NMRK2, NODAL, NOTCH3, NPNT, NPR3, NR2F2, NRIP2, NTF3, NTRK3, NUAK1, OPN4, OR4F21, OR6B3, PARM1, PCDH10, PCDH7, PCSK7, PDE1A, PDE3A, PDE5A, PDE8B, PDGFA, PDGFRB, PDIA5, PDK2, PDLIM3, PDLIM7, PDZRN3, PELO, PEX26, PGAP3, PGM5, PGPEP1L, PGR, PHKG1, PHLDB2, PKIG, PLA2G3, PLA2R1, PLCE1, PLEKHG3, PLPP1, PLS3, PLXNB1, PMEPA1, PNMA8A, PNMT, POU2AF3, PPP1R14A, PPP1R3C, PRAMEF18, PRDM16, PRDM6, PRKAA2, PRKAR1B, PRKG1, PTCHD1, PTGIS, PTH1R, PTP4A3, PTPN14, RABGAP1, RAMP1, RANBP3L, RASL11A, RASL12, RBM20, RBM24, RBPMS, RBPMS2, RCAN2, RCOR2, REEP1, REM1, RGS5, RGS7BP, RIMKLB, RNF113B, RNF152, ROPN1, ROR1, RPL37A, RRAD, RTP1, RYR2, S1PR3, SAMD14, SBSPON, SCHIP1, SCUBE3, SCX, SDC4, SELENOM, SEMA5B, SERPINE1, SERTAD4, SGCA, SGSM1, SH3BGR, SH3RF3, SHC4, SHISA4, SHROOM3, SLC12A1, SLC20A2, SLC22A2, SLC22A3, SLC25A34, SLC35F1, SLC3A1, SLC6A17, SLX9, SMIM12, SMIM2, SMIM32, SMOC2, SMTN, SNCG, SNRPN, SNTA1, SNX19, SOD3, SORBS1, SORBS2, SORT1, SOX3, SPARCL1, SPECC1, SPEG, SPINT2, SPRY4, SPTB, SRARP, SRL, SRRM4, SSTR5, SSUH2, ST6GAL2, ST6GALNAC5, STAMBPL1, STBD1, STUM, SUGCT, SUN1, SUSD2, SUSD5, SVIL, SYNM, SYNPO, SYNPO2, SYNPO2L, TACC2, TAGLN, TBX18, TBX2, TBX20, TBXA2R, TEAD3, TECTB, TEX29, TFPI2, TGM2, THRB, TINAGL1, TJP1, TLCD5, TM4SF1, TM4SF4, TMEM130, TMEM252, TMEM270, TMEM82, TMEM89, TMEM92, TNFRSF11B, TNP1, TNS1, TP53TG5, TPD52L1, TPM1, TPM2, TPSG1, TRABD2B, TRPC5OS, TSHB, TSPAN2, TSPAN9, TTLL7, UBA2, UBAP1L, UQCRHL, VCX3B, VIPR2, VSTM4, WFDC1, WSCD2, WTIP, WWP2, YAP1, ZNF680, ZNF704

Column: NIHMS1794783-supplement-Supplementary_Data_1.xlsx-T_NK-Unnamed_4
Genes (920): ABCA2, ABCD2, ABI3, ACOT4, ACP7, ACSL5, ACY3, ADAM8, ADCY4, ADGRG1, ADGRG5, AEN, AKAP7, AKNA, ALPP, AMT, AMZ2, ANGPTL6, AOAH, APBA2, APBB1, APBB1IP, APOBEC3C, APOBEC3D, APOBEC3F, APOBEC3G, APOBEC3H, APOBR, APOH, AQP12B, AQP3, ARAP2, ARHGAP30, ARHGAP45, ARHGAP9, ARHGDIB, ARHGEF1, ARL4C, ARMH2, ARSA, ARSG, ASPHD2, ASPM, ASTL, ASXL2, ATF7IP, ATG16L1, ATG5, ATP13A1, ATP6V0A4, ATP6V1G3, AZIN2, B2M, BAIAP3, BATF, BCL11B, BCL2L15, BEX2, BICDL1, BIN2, BORCS5, BRDT, BRINP3, BTBD17, BTN3A2, C16orf54, C19orf84, C1QTNF12, C1orf141, C20orf173, C20orf204, C2CD4D, C6orf136, CACNA1I, CALHM3, CALY, CAMK4, CAPSL, CARD11, CARMIL2, CASP5, CASP8, CASS4, CATSPER4, CCDC167, CCDC69, CCDC78, CCDC88C, CCER2, CCL15, CCL16, CCL18, CCL3, CCL3L1, CCL3L3, CCL4L1, CCL4L2, CCL5, CCND3, CCR1, CCR2, CCR4, CCR5, CCR6, CCR7, CCR9, CD164L2, CD2, CD226, CD244, CD247, CD28, CD300A, CD300LF, CD3D, CD3E, CD3G, CD40LG, CD48, CD5, CD52, CD53, CD6, CD69, CD7, CD70, CD79A, CD79B, CD84, CD8A, CD8B, CD96, CDC14A, CDC16, CDC37, CDC42BPG, CDC42SE2, CDC50B, CDH15, CDHR1, CDHR2, CDK5RAP1, CDKL4, CEACAM21, CEACAM6, CERS4, CFAP299, CGAS, CHI3L2, CIB2, CIB3, CIMAP2, CLCN1, CLEC12A, CLEC2A, CLEC2B, CLEC2D, CLIC3, CLN3, CMC1, CMTM1, CNKSR1, CNOT6L, CORO1A, CORO1B, COX10, CPNE7, CRACR2A, CRTAM, CRYBG2, CSF2, CSK, CST7, CT83, CTU2, CXCL17, CXCR3, CXCR4, CXCR6, CXorf65, CYBA, CYLD, CYP2A6, CYP2A7, CYP2E1, CYP2F1, CYP4F22, CYRIB, CYTH4, CYTIP, D2HGDH, DAD1, DDIAS, DDX39A, DEF6, DEGS2, DENND1C, DENND2D, DGKA, DNAH6, DPEP2NB, DPP4, DRAXIN, DRC2, DTHD1, DUS2, DUSP2, DUSP22, DUSP4, EBP, ECSCR, ELOVL5, EMB, EOMES, ERAP2, ERMN, ERN1, ESM1, ESPN, EVI2A, EVI2B, EVL, EXOC2, EZR, F2R, FAM167A, FAM187B, FAM78A, FANCA, FASLG, FBXL16, FBXO2, FBXO34, FBXO44, FCGBP, FCHO1, FCMR, FCRL3, FCRL6, FGD3, FLI1, FMNL1, FNDC11, FOXB1, FOXJ1, FOXO4, FSD1, FSIP2, FXYD4, FXYD5, FYB1, FYCO1, FYN, GAL3ST2, GALM, GALNT6, GARIN3, GATA3, GBP3, GBP4, GBP5, GCNA, GCNT4, GFI1, GGTLC1, GIMAP1, GIMAP1-GIMAP5, GIMAP2, GIMAP4, GIMAP5, GIMAP6, GIMAP7, GIMAP8, GJA10, GLB1, GLB1L, GLB1L3, GLCCI1, GLOD5, GMIP, GML, GNG2, GNGT2, GOLGA6L10, GOLGA7B, GP6, GPR132, GPR15, GPR15LG, GPR171, GPR174, GPR18, GPR183, GPR25, GPR65, GPR68, GPRIN3, GRAP, GRAP2, GRIN3B, GSDMB, GZMA, GZMB, GZMH, GZMK, GZMM, H1-3, H1-5, H1-6, H2AC14, H2AC17, H2AC25, H2BC14, H2BC17, H2BC26, H2BC9, H3-5, H3C11, H3C12, H3C7, H3C8, H4C11, H4C12, H4C13, H4C4, H4C6, H4C7, HAGHL, HASPIN, HAVCR1, HBS1L, HCN2, HCST, HDAC1, HDC, HECA, HELB, HEMGN, HENMT1, HKDC1, HLA-B, HLA-C, HLA-E, HLA-F, HMOX2, HOPX, HOXB1, HS3ST3B1, HSH2D, HTN3, ICA1, ICAM2, IFITM1, IFNE, IFNG, IFNL1, IFNL2, IFNL3, IGSF6, IKZF1, IKZF3, IL10, IL10RA, IL12RB2, IL13, IL17C, IL18R1, IL18RAP, IL19, IL2, IL20RA, IL21R, IL22RA2, IL23R, IL26, IL27, IL27RA, IL2RA, IL2RB, IL2RG, IL3, IL32, IL7R, INAVA, INPP5D, INSL3, INSRR, IQANK1, IQGAP2, IRAG2, IRF4, ISG20, ITGA4, ITGA6, ITGAD, ITGAE, ITGAL, ITGB2, ITK, ITM2A, ITM2C, ITPRIPL1, JAG2, JAK3, JAKMIP1, JAML, KASH5, KCNA3, KCNAB2, KCNH2, KCNS1, KIF11, KIF21B, KIR2DL4, KLHDC4, KLHDC7B, KLHL31, KLRB1, KLRC1, KLRC2, KLRC3, KLRC4, KLRC4-KLRK1, KLRD1, KLRF1, KLRF2, KLRG1, KLRK1, KNCN, KRT2, KRT33A, KRT71, KRT73, KRT74, KRT85, KRTAP10-1, KRTAP10-10, KRTAP10-11, KRTAP10-12, KRTAP10-2, KRTAP10-5, KRTAP10-6, KRTAP10-7, KRTAP10-8, KRTAP10-9, KRTAP12-3, KRTAP12-4, KRTAP16-1, KRTAP17-1, KRTAP29-1, KRTAP4-12, KRTAP4-6, KRTAP5-1, KRTAP5-3, KRTDAP, L3MBTL3, LAIR2, LAPTM5, LAT, LAX1, LCK, LCP1, LCP2, LEF1, LEPROTL1, LGALS7, LGALS7B, LGALS9C, LIAT1, LIM2, LIMD2, LIN28A, LIPE, LMNTD2, LPAR2, LRFN1, LRIF1, LRRC2, LRRC46, LRRC56, LRRC61, LRRC63, LSR, LST1, LTA, LTB, LY6E, LY9, LYAR, LYZL6, LZTFL1, M6PR, MAG, MAGOHB, MALT1, MAP2K2, MAPK13, MATK, MBOAT4, MCTP2, MCUB, MDFIC, METTL9, MFNG, MIB2, MKI67, MLANA, MLN, MMP23B, MMP25, MORN3, MPZL2, MPZL3, MRPL1, MRPL10, MRPS31, MSH3, MSMB, MTIF3, MVD, MYB, MYBL2, MYO1F, MYO1G, MZB1, N4BP3, NBPF15, NCBP3, NCK2, NCKAP1L, NCR1, NCR3, NDC80, NDFIP2, NDUFB8, NDUFB9, NECTIN4, NEFM, NFE2L3, NFKBID, NHERF1, NKG7, NLRC3, NLRC5, NLRP2, NLRP6, NMRAL1, NMUR1, NOL4L, NOS3, NPIPB6, NRTN, NSG1, NTRK1, NTSR1, NUDT14, NUTM2D, OASL, OLIG3, OR10AG1, OR2T5, OR4D1, OR4D2, OR5D13, OR5J2, OR5T2, OR7E24, OR8H3, OR8J3, OR8K5, ORAI2, ORM2, OSBPL7, OTUD5, OXNAD1, P2RX5, P2RY10, PAFAH1B3, PAGE2, PALM3, PAQR8, PARP8, PATL2, PBX4, PCNX1, PCP2, PDCD1, PDE3B, PDE4A, PDE7A, PDZK1, PGGHG, PGLYRP2, PHOSPHO1, PIK3CD, PIK3IP1, PIK3R5, PILRB, PIM2, PIP4K2A, PITPNC1, PLA2G4B, PLAAT2, PLAAT4, PLAC8, PLCH2, PNMA5, PORCN, POU2F2, PPAN, PPAN-P2RY11, PPIAL4A, PPIAL4C, PPIAL4G, PPP1CA, PPP1R16B, PPP1R2, PPP2R5C, PRAP1, PRDM1, PRF1, PRKCB, PRKCQ, PRKRIP1, PROB1, PRR19, PRR29, PRR4, PRR5, PRR5-ARHGAP8, PRSS1, PRSS38, PSD4, PSMA1, PSMB8, PSTPIP1, PTGDR, PTGER2, PTGER4, PTK2B, PTPN22, PTPN7, PTPRC, PTPRCAP, PVRIG, PYHIN1, QPRT, R3HDM4, RAB11FIP4, RAB19, RAB37, RAB39B, RABL2A, RAC2, RAD51D, RADX, RASAL3, RASGEF1A, RASGRP1, RASSF7, RAX2, RBL1, RBL2, RCAN3, RDM1, RESF1, RETNLB, RFFL, RFPL2, RGCC, RGL4, RGS1, RGS9, RHOH, RINL, RIPOR2, RLN1, RLN3, RNF125, RNF157, RNF166, RNF222, RNF44, RORC, RPA1, RPAP2, RPS11, RPS6KB2, RPSA, RRM2, RTL6, RTP3, RTP5, RUNX3, RYR1, S100B, S100P, S1PR4, S1PR5, SACK1G, SACK1H, SAG, SAMD3, SAMD9, SAMSN1, SAP25, SARAF, SARDH, SASH3, SBF1, SBK1, SCIMP, SCML4, SCN4A, SEC31B, SELL, SELPLG, SEMA4D, SFMBT2, SH2D1A, SH2D2A, SH2D3A, SH3KBP1, SHFL, SHISAL2A, SIDT1, SIGIRR, SIRPG, SKAP1, SLA, SLA2, SLAMF1, SLAMF6, SLAMF7, SLAMF8, SLC16A11, SLC16A13, SLC16A6, SLC17A3, SLC23A1, SLC25A38, SLC2A3, SLC34A1, SLC35E1, SLC35G3, SLC38A1, SLC52A1, SLC5A10, SLC5A5, SLC7A5, SLFN12L, SLFN13, SLFN5, SMARCE1, SMIM35, SMKR1, SMPD3, SNAI3, SNAP47, SNRK, SNX20, SOWAHD, SP140, SP140L, SPATA2L, SPEF2, SPIRE2, SPMIP8, SPN, SPNS1, SPOCK2, SPP2, SPRN, SPTBN5, SRGN, SRMS, SSTR3, ST3GAL5, ST8SIA4, STAG2, STAT4, STATH, STK10, STK16, STK17A, STK17B, STK4, STMN3, STRADA, STXBP2, SUN5, SUPT4H1, SUPV3L1, SUV39H1, SV2C, SYCP3, SYTL1, SYTL3, TACO1, TAGAP, TARP, TAS2R10, TAS2R3, TAS2R50, TBC1D10C, TBC1D3B, TBKBP1, TBX21, TC2N, TCF7, TDRD1, TESPA1, TEX13B, TEX264, TEX48, TFF1, TFR2, THEMIS, TIGIT, TIMD4, TIPE2, TMC6, TMC8, TMEM200A, TMEM235, TMEM272, TMEM52, TMIGD1, TMIGD2, TMPRSS11E, TMPRSS3, TMPRSS6, TNF, TNFRSF10A, TNFRSF10C, TNFRSF13C, TNFRSF14, TNFRSF18, TNFRSF1B, TNFRSF25, TNFRSF4, TNFRSF9, TNFSF10, TNFSF14, TNFSF8, TNFSF9, TNIP3, TNP2, TOGARAM2, TOX, TOX2, TRABD2A, TRAF3IP3, TRAF5, TRAPPC10, TRAT1, TREML2, TRERF1, TRIM14, TRMO, TRPM8, TSPAN5, TSPEAR, TSPOAP1, TSSK4, TSTD1, TTC22, TTC39C, TTC9, TTLL10, TUBA4B, TUBB4A, TUT4, TXK, TYROBP, UBAC2, UBASH3A, UBE4A, UBXN10, UBXN11, UCP3, UNC45B, UPK1A, USP20, UXS1, VANGL2, VAV1, VPS9D1, VWA7, WBP2NL, WDR24, WDR86, WDR88, WNT10A, XCL2, XPNPEP2, XPO6, ZAP70, ZBED2, ZBED4, ZBP1, ZBTB11, ZC3HAV1, ZFP57, ZFR2, ZFYVE28, ZG16B, ZGPAT, ZNF101, ZNF276, ZNF414, ZNF541, ZNF652, ZNF683, ZNF750, ZNF780B, ZNF80, ZNF831, ZPBP2, ZSCAN10

Column: NIHMS1794783-supplement-Supplementary_Data_1.xlsx-Unknown_immune-Unnamed_4
Genes (44): ABI3, ADAP2, AIF1, AQP12A, ASCL2, C1QB, C1QC, C3AR1, C5AR2, CD163, CD300LB, FCGBP, FFAR2, FPR2, FSD1, GPR65, LAIR1, LILRA1, LILRA6, LILRB2, LILRB4, LILRB5, LRG1, LRRC25, MS4A14, MS4A6A, MS4A6E, MS4A7, NLRP12, OR52W1, PILRA, RASGRP4, RHO, S100A8, S100A9, SIGLEC12, SIGLEC7, SIGLEC9, TASL, TLR7, TM4SF5, TYROBP, VENTX, VSIG4

Column: NIHMS1794783-supplement-Supplementary_Data_7.xlsx-Bulk_caQTL-Unnamed_37
Caption: of these single cell caQTLs were also observed in coronary artery bulk ATAC-seq libraries (**Supplementary Data 7**)  Supplementary Data 7. Chromatin accessibility QTLs from bulk coronary artery ATAC-seq data, calculated using RASQUAL
Genes (876): ABAT, ABCA7, ABCC1, ABHD2, ABI3BP, ABR, ACACB, ACKR3, ACOT11, ACTB, ACTL7B, ACTR3C, ADA2, ADAM33, ADAMTS10, ADAMTS12, ADAMTS2, ADAMTS3, ADAMTS9, ADAMTSL4, ADAP1, ADCY3, ADGRF5, ADI1, ADORA2B, AFAP1L1, AGMAT, AGPAT1, AGR3, AK3, AK4, AKAP13, ALCAM, ALG1L2, ALLC, AMBP, ANGPT2, ANK2, ANKRD46, ANKRD62, ANO1, ANXA3, APH1B, APIP, APOL4, APOL6, ARGLU1, ARHGAP17, ARHGAP22, ARHGAP23, ARHGAP45, ARID1B, ARSG, ASB1, ASB13, ASPDH, ATG10, ATP5F1A, ATP5PO, B3GNT2, BACC1, BANF2, BAZ2B, BBS10, BCKDHA, BCL11B, BCL2, BEGAIN, BICD1, BIN1, BLZF1, BMAL1, BMAL2, BMP1, BSG, C11orf24, C18orf63, C1QTNF3, C1QTNF9B, C2orf76, C8orf33, CA5A, CALD1, CALML6, CAND2, CAP1, CAPN9, CAPZB, CARMIL1, CASP8, CASQ2, CBL, CBS, CBY3, CCDC110, CCDC122, CCDC30, CCDC71L, CCDC9, CCDC90B, CCL2, CCL4L2, CCN5, CCN6, CCS, CD151, CD248, CD300A, CD36, CD5, CD7, CD9, CDC25A, CDC42EP4, CDCA7, CDCP1, CDK5R1, CDON, CDYL, CEP131, CEPT1, CERK, CES4A, CFAP206, CFAP251, CFAP46, CFDP1, CGNL1, CHD4, CHODL, CHPT1, CHRAC1, CHRNA5, CHST11, CHST3, CIB1, CIB4, CIMIP6, CIZ1, CKB, CLCNKA, CLDN1, CLDN20, CLEC18A, CLMP, CLRN3, CLSTN1, CMC2, CMKLR1, CMTM7, CNDP2, CNOT8, CNR1, COL23A1, COL24A1, COL6A2, COL6A3, COL8A1, COPRS, COTL1, COX11, COX20, CPNE2, CPSF4L, CPT1A, CRCP, CRELD2, CRK, CROCC, CSDC2, CSF1R, CSF2, CSNK2A3, CSPG4, CTSB, CTTN, CUBN, CXCL13, CXCR4, CYB5B, CYB5D2, CYB5R3, CYFIP1, CYP26A1, CYP2F1, CYP4F11, CYP4V2, CYP4X1, CYREN, DAP, DAZAP2, DBI, DCAKD, DCBLD1, DCTD, DCUN1D4, DDO, DDX43, DGCR2, DGCR6L, DHFR, DHRS3, DHRS4, DIP2C, DMTN, DNAAF3, DNAH7, DNAJC15, DNAJC17, DNAJC18, DNM1L, DOCK10, DOCK9, DPY19L2, DRAM1, DRD5, DTNB, DUSP1, DYNC1LI1, ECE1, ECRG4, EHD2, EIF2AK1, EML2, ENGASE, ENOSF1, ENPP1, ENPP6, EPS15L1, ERG, ERG28, ERICH1, ERLN, EVA1C, EXTL3, F10, F13A1, F3, FAM107B, FAM110C, FAM117B, FAM135B, FAM171A1, FAM193B, FAM234B, FAM43A, FAM76B, FANCA, FAR2, FAT1, FAT3, FBP2, FBXO15, FBXO27, FCAR, FCGR3B, FCHO1, FDFT1, FEZ2, FGF1, FGF14, FGF7, FGFBP3, FGFRL1, FHOD3, FLT1, FMOD, FN3KRP, FNDC9, FOXC1, FOXJ2, FPGS, FRMD3, FRMD4A, FTO, FURIN, GABRB3, GAD1, GADD45B, GALNT12, GALNT18, GALNT7, GATA4, GBE1, GBP2, GCOM1, GDI2, GFOD1, GFUS, GLB1L3, GLIPR1, GLS, GM2A, GMPPB, GNA12, GNA15, GNB1, GNG7, GNRH2, GOLGA8A, GPATCH2L, GPD2, GPHRB, GPIHBP1, GPR135, GPR146, GPR20, GPR63, GPX4, GRAMD4, GRIK4, GRIN2A, GSAP, GSDMD, GSDME, GSE1, GSTP1, GSTT2B, GTF2IRD1, GTF3A, H4C8, HACD3, HACE1, HCAR2, HEATR5A, HEPHL1, HFM1, HHAT, HHATL, HLA-A, HLA-B, HLA-C, HLA-DOA, HLA-DPA1, HLA-DPB1, HLA-DQA1, HLA-DQB1, HLA-DRB1, HLA-E, HLA-F, HNRNPA1L2, HOOK2, HOPX, HP1BP3, HRH4, HS3ST6, HSPA12A, HSPB7, HTR1B, IER2, IFFO1, IFITM2, IFITM3, IKZF1, IL15RA, IL27RA, IMPA2, INCENP, INO80C, INO80D, INPP5A, INSR, IP6K3, IQCN, IRF2BP1, IRF6, IRGM, IRX1, ISG20, ITGA6, ITGBL1, ITIH5, JMJD1C, JPH2, JUND, KANK1, KANSL1, KAT2B, KBTBD12, KCNAB2, KCNB1, KCNC4, KCNMA1, KDM4B, KDM4C, KHDRBS3, KHNYN, KIAA1671, KIF20B, KIF25, KIF2A, KIR2DL4, KLHL29, KRT20, KRT71, KRT78, KRT80, LAMA1, LARGE1, LARGE2, LCN12, LDB3, LDHC, LEPROTL1, LGR6, LHX2, LIMS2, LIPC, LITAF, LMNB1, LPAR1, LPIN2, LRP12, LRRC27, LRRC37A, LRRC61, LRRC8D, LRRFIP1, LRRN1, LSM3, LTBP1, LTBP2, LTBP4, LTF, LYZL1, LYZL2, MAD1L1, MAF, MAN2A1, MAP2, MAP3K1, MAP3K7CL, MAP3K8, MAPK9, MAPKAP1, MBL2, MC2R, MCPH1, MED21, MEF2D, METRNL, MFN2, MFSD12, MGAT5, MICAL2, MICB, MMP17, MMP2, MMP20, MMP24OS, MOB2, MOCS1, MPV17L, MPZL1, MRAS, MRGPRD, MRI1, MRLN, MROH9, MRPL41, MSH3, MSX2, MTA2, MTBP, MTFR1, MTHFD2, MTHFS, MYO15B, MYRF, NAAA, NAPG, NAPRT, NAXD, NBPF1, NBPF3, NCF2, NCK2, NDRG2, NDUFB5, NDUFS5, NEDD9, NEU4, NFE2L3, NFIB, NFIC, NFX1, NGF, NINJ1, NKX1-1, NKX3-1, NLRP1, NMBR, NMUR1, NNMT, NOP56, NOPCHAP1, NPY2R, NQO2, NRN1, NRP1, NSUN6, NTM, NTSR1, NUDT5, NUP160, NXPH1, OAS2, OMA1, OR1D5, OR4C6, OR51B6, OR5H15, OR8D2, ORC5, ORC6, ORM2, OSBPL2, OSBPL5, OSGIN1, OTUB2, OVCH1, OXTR, P2RX1, PACSIN2, PAG1, PAX8, PCBP3, PCSK5, PCYOX1L, PDE7B, PDGFA, PDGFRL, PDLIM1, PEG3, PEX14, PFKP, PGAP6, PGM2, PGM2L1, PHLDA2, PHLDB1, PHLDB2, PHYKPL, PIAS1, PIGP, PIK3CG, PLA2G5, PLA2R1, PLAAT3, PLAC9, PLB1, PLCE1, PLCG2, PLEC, PLEKHG6, PLEKHM2, PLEKHO2, PLXNA1, PMP22, PNMA8A, PNMA8B, PNPLA3, POMZP3, POT1, PPFIBP2, PPIF, PPP1R15B, PPP1R18, PPP3R1, PPP4R4, PPP6R1, PPT1, PRDM7, PRKACB, PRKAG2, PRKAR1B, PROKR1, PRORP, PRPF18, PRPF40A, PRSS36, PSMB1, PSMB9, PSMC3, PSMD3, PTGDR, PTGS1, PTH, PTPA, PTPRE, PTPRF, PTPRO, PTPRS, PTRHD1, PUM1, PUS1, QTRT1, RAB11FIP4, RAB39A, RAB40C, RAC3, RAI14, RAMP1, RARB, RASSF2, RASSF5, RBFOX1, RBM20, RCAN2, RDH13, RDH14, REG3G, RET, RGL4, RGS14, RGS6, RHEX, RHOT2, RHOU, RIN3, RIPK3, RLBP1, RNF213, RNLS, ROPN1B, ROR2, RPH3AL, RPL26L1, RPTN, RRAS2, RRP7A, RSPH4A, RSRC2, RSRP1, RSU1, RUFY4, RYBP, RYR1, S100A14, SAA2, SAMD13, SAMHD1, SARDH, SASH1, SCARA5, SCG2, SCHIP1, SCIMP, SCN4A, SDC1, SDK1, SDK2, SEMA5B, SEPTIN10, SEPTIN9, SERHL2, SERPINE1, SERPINF1, SETDB1, SF3A3, SFT2D3, SFTPD, SH2D6, SH3BP5, SH3TC1, SHF, SHISAL1, SIGLEC14, SIPA1L1, SLC10A7, SLC13A1, SLC15A2, SLC16A14, SLC19A1, SLC1A7, SLC22A16, SLC22A31, SLC22A5, SLC25A24, SLC25A26, SLC2A14, SLC2A8, SLC35E4, SLC36A3, SLC39A12, SLC43A2, SLC45A3, SLC46A2, SLC4A7, SLC66A2, SLC7A13, SLC7A7, SLCO3A1, SLFN5, SMAD3, SMAD6, SMAP1, SMC3, SMCO1, SMIM26, SMIM3, SMNDC1, SNCG, SNX8, SOAT2, SORBS2, SORBS3, SOX18, SOX8, SPATA13, SPATA22, SPATA33, SPATC1L, SPHK1, SPMIP3, SPRED2, SPSB1, SPTBN1, SSBP1, SSX2IP, ST3GAL6, ST8SIA1, STAB2, STAP2, STC1, STK11, STK32B, STMN2, STN1, STPG4, STT3B, STUM, STX2, STXBP4, STYXL1, SUGCT, SULF2, SULT4A1, SUSD2, SUSD3, SYCE3, SYMPK, SYNDIG1L, SYNJ2, SYPL1, SYTL3, TACSTD2, TAF1B, TAF1C, TANK, TARS2, TAS2R50, TASP1, TBATA, TBC1D3G, TBCD, TBXA2R, TC2N, TCF4, TCIM, TESC, TEX44, TEX51, TG, THBS2, THNSL2, THOC1, THSD7A, TIPE3, TJP2, TLCD1, TLE3, TLE4, TM4SF1, TMC7, TMEM120B, TMEM17, TMEM170B, TMEM242, TMEM259, TMEM270, TMEM52B, TMEM63A, TMEM70, TMEM86A, TMT1A, TMTC1, TNS1, TOB1, TOR1AIP1, TP53INP2, TPPP, TRABD, TRAK1, TRDMT1, TREH, TREML4, TRHDE, TRIM47, TRMT44, TSKU, TSN, TSNARE1, TSPAN9, TTC7B, TUBB2A, TUSC1, TVP23B, TXK, TXNDC2, UCP2, UGT2A3, UMPS, UNC5C, UPK3B, UQCRHL, URAD, URB2, USP2, USP3, UTS2B, UTS2R, UXS1, VASH1, VEGFC, VGLL4, VIPR1, VSIR, WASF3, WASHC2A, WDR31, WHAMM, WIPI2, WSB1, WWOX, XIRP2, XXYLT1, XYLT1, YBEY, YEATS4, YWHAQ, ZAN, ZBTB10, ZBTB46, ZBTB5, ZBTB9, ZCCHC3, ZDHHC11B, ZFP30, ZFP36L2, ZFYVE28, ZNF251, ZNF257, ZNF32, ZNF331, ZNF429, ZNF443, ZNF468, ZNF486, ZNF496, ZNF506, ZNF525, ZNF57, ZNF574, ZNF600, ZNF628, ZNF697, ZNF730, ZNF732, ZNF79, ZNF83, ZNF845, ZNG1A, ZP3, ZSCAN10, ZSCAN20
